Paper: PMC6901511
Gene lists read by software from the paper's tables and supplementary files (Rummagene). Names were converted to human gene symbols, whatever the organism studied; row order is not kept.

Column: 41598_2019_54766_MOESM1_ESM.docx-0-Unnamed_0
Caption: to cut after the stop codon and at the beginning of the 3′UTR (Fig. **S1A**)  Supplementary Information
Genes (20): CALCA, CCL2, CCL5, CXCL10, CXCL9, IL10, IL13, IL15, IL17A, IL1B, IL2, IL3, IL4, IL5, IL6, IL7, IL9, LIF, TNF, VEGFA
